Source: Rummagene, which extracts columns of genes from supplementary tables. Genes are given as human symbols even where the study used another organism, and not in the table's order.

Genes (117): AARS1 ABCB10 ABCD3 ACACA ACLY ACTR2 ACTR3 AFG3L2 AHCY AK1 AK2 AK4 ALDH16A1 ALDH18A1 APRT ASNS ASS1 ATAD1 ATG7 ATIC ATP5F1B CCT2 CCT3 CCT4 CCT5 CCT7 CCT8 CLPB CMPK1 CMPK2 CNP COASY DCTPP1 DDX39A DERA DUS1L EPRS1 FDPS GET3 GMPS GSS HDDC3 HPRT1 HSPA8 IMPDH2 KARS1 LIG1 LONP1 MCCC1 MCM4 MCM6 ME2 MTHFD1 MTHFD1L MVK NAGK NARS1 NDUFA10 NME3 NMNAT3 NMRK1 NOP2 NSF NTPCR NUBP1 NUDT1 NUDT2 OLA1 PAICS PC PCCA PDE12 PFAS PFKFB2 PGK1 PKM PMVK PPAT PRKAG1 PRKAG2 PRPS1 PSMC1 PSMC2 PSMC3 PSMC4 PSMC5 PSMC6 PSMD9 RFC2 RFC4 RFC5 RFK RUVBL1 RUVBL2 SKIC2 SLC25A24 SMC1A SMC3 SNRNP200 TK2 TOR1A TOR1B TRMU TTL TTLL12 UBA1 UBA2 UBA3 UBA5 UBA6 UPF1 VCP VWA8 XRCC3 XRCC5 XRCC6 YME1L1
Column: 42003_2019_587_MOESM3_ESM.xlsx-Sheet1_2-Unnamed_0; 42003_2019_587_MOESM3_ESM.xlsx-Sheet1-Gene_Name
Caption: We undertook KiNativTM chemoproteomic profiling experiments23, employing the chemically reactive probe 3 (Fig. **1**)  Supplementary Data 1

Genes (28): ABCC1 ABCD3 ABCF2 AK1 ASNS ASS1 ATAD1 ATG7 CCT8 CMPK1 COASY DDX39A DUS1L KARS1 LONP1 ME2 MTHFD1L MVK NADSYN1 NMNAT3 NUBP1 PDE12 PSMC4 RFC2 TTLL12 UBA6 VWA8 XRCC3
Column: 42003_2019_587_MOESM3_ESM.xlsx-Sheet2-Expression_Atlas; 42003_2019_587_MOESM3_ESM.xlsx-Sheet2-Unnamed_1; 42003_2019_587_MOESM3_ESM.xlsx-Sheet3-Expression_Atlas; 42003_2019_587_MOESM3_ESM.xlsx-Sheet3-Unnamed_1; 42003_2019_587_MOESM3_ESM.xlsx-Sheet3-Expression_Atlas_1
Caption: We undertook KiNativTM chemoproteomic profiling experiments23, employing the chemically reactive probe 3 (Fig. **1**)  Supplementary Data 1

Genes (26): ABCD3 AK1 ASNS ASS1 ATAD1 ATG7 CCT8 CMPK1 CMPK2 COASY DDX39A DUS1L KARS1 LONP1 ME2 MTHFD1L MVK NMNAT3 NUBP1 PDE12 PSMC4 RFC2 TTLL12 UBA6 VWA8 XRCC3
Column: 42003_2019_587_MOESM3_ESM.xlsx-Sheet2-Unnamed_4; 42003_2019_587_MOESM3_ESM.xlsx-Sheet3-Unnamed_18
Caption: We undertook KiNativTM chemoproteomic profiling experiments23, employing the chemically reactive probe 3 (Fig. **1**)  Supplementary Data 1

Genes (18): ABCF2 AK1 ASNS ATAD1 ATG7 CCT8 CMPK1 COASY DDX39A KARS1 ME2 MVK NADSYN1 RFC2 TTLL12 UBA6 VWA8 XRCC3
Column: 42003_2019_587_MOESM3_ESM.xlsx-Sheet3-Unnamed_6
Caption: We undertook KiNativTM chemoproteomic profiling experiments23, employing the chemically reactive probe 3 (Fig. **1**)  Supplementary Data 1

Genes (27): ABCC1 ABCD3 ABCF2 AK1 ASNS ASS1 ATAD1 ATG7 CCT8 CMPK1 COASY DUS1L KARS1 LONP1 ME2 MTHFD1L MVK NADSYN1 NMNAT3 NUBP1 PDE12 PSMC4 RFC2 TTLL12 UBA6 VWA8 XRCC3
Column: 42003_2019_587_MOESM3_ESM.xlsx-Sheet3-Expression_Atlas_2; 42003_2019_587_MOESM3_ESM.xlsx-Sheet3-Unnamed_10
Caption: We undertook KiNativTM chemoproteomic profiling experiments23, employing the chemically reactive probe 3 (Fig. **1**)  Supplementary Data 1

Genes (27): ABCC1 ABCD3 ABCF2 AK1 ASNS ASS1 ATAD1 ATG7 CCT8 CMPK1 COASY DDX39A DUS1L KARS1 LONP1 ME2 MTHFD1L MVK NADSYN1 NUBP1 PDE12 PSMC4 RFC2 TTLL12 UBA6 VWA8 XRCC3
Column: 42003_2019_587_MOESM3_ESM.xlsx-Sheet3-Expression_Atlas_3
Caption: We undertook KiNativTM chemoproteomic profiling experiments23, employing the chemically reactive probe 3 (Fig. **1**)  Supplementary Data 1

Genes (24): ABCC1 ABCD3 AK1 ASS1 ATAD1 ATG7 CCT8 COASY DDX39A DUS1L KARS1 LONP1 ME2 MTHFD1L MVK NADSYN1 NUBP1 PDE12 PSMC4 RFC2 TTLL12 UBA6 VWA8 XRCC3
Column: 42003_2019_587_MOESM3_ESM.xlsx-Sheet3-Unnamed_14
Caption: We undertook KiNativTM chemoproteomic profiling experiments23, employing the chemically reactive probe 3 (Fig. **1**)  Supplementary Data 1

Genes (29): ABCC1 ABCD3 ABCF2 AK1 ASNS ASS1 ATAD1 ATG7 CCT8 CMPK1 CMPK2 COASY DDX39A DDX39B DUS1L KARS1 LONP1 ME2 MTHFD1L MVK NMNAT3 NUBP1 PDE12 PSMC4 RFC2 TTLL12 UBA6 VWA8 XRCC3
Column: 42003_2019_587_MOESM3_ESM.xlsx-Sheet3-Unnamed_24; 42003_2019_587_MOESM3_ESM.xlsx-Sheet3-Unnamed_28
Caption: We undertook KiNativTM chemoproteomic profiling experiments23, employing the chemically reactive probe 3 (Fig. **1**)  Supplementary Data 1

Genes (46): AASS ACADM AGO2 AKR1C3 ASS1 AVP BLVRB CARS1 CMAS COASY CPS1 DHODH EIF2B4 EPRS1 ETFB EYA2 FEN1 FLAD1 G6PD GAMT GART GMPS GNE H6PD HPRT1 HSD17B10 IARS1 MRI1 NADSYN1 NAGS NMNAT1 NQO2 PAPSS1 PAPSS2 PC PCYT2 PKLR POR PRMT5 PRPS1 RBKS SUCLG1 UMPS UPRT UROS YARS1
Column: 42003_2019_587_MOESM4_ESM.xlsx-Sheet1-Human_homologue
Caption: to understand the pattern of binding selectivity observed in the chemoproteomic profiling assays (Fig. **2**)  Supplementary Data 2

Paper: PMC6748925
